Source: Rummagene, which extracts columns of genes from supplementary tables. Genes are given as human symbols even where the study used another organism, and not in the table's order.

Genes (6): C12orf57, C2, C6, BBS9, C3, C5
Column: v1.xml-Table_1-Shorthand

Paper: PMC3598621
